Paper: PMC7237663 (part 2 of 6)
Gene lists read by software from the paper's tables and supplementary files (Rummagene). Names were converted to human gene symbols, whatever the organism studied; row order is not kept.

Column: 41467_2020_16239_MOESM7_ESM.xlsx-13_FigS3b-gene
Genes (1441): NR1D2, TMEM183A, CSE1L, BMERB1, ZFP36, GOLGA4, ZNRD2, BPIFB2, TBL1X, PLAU, MUC16, OGDH, NHERF1, PPP2R2A, NDUFS5, EXT1, TLK1, PSENEN, SLCO3A1, PTPRA, LDLR, H1-10, FXYD5, MACF1, ZMYND8, TOMM34, TPM4, TAX1BP1, GBP1, BCLAF1, ACTR8, SERPINB11, FAM133B, ZNF664, ZYX, ZFC3H1, CDC123, SLC43A3, FOS, SUPT16H, ZBTB7A, MNAT1, PTMA, KIF22, PPFIBP1, B3GNT5, ZNF33A, DRAP1, ATF4, GOLGA8B, IDS, DIP2B, NCOA3, TMCC3, SPTBN1, BIRC3, SOWAHC, RBM25, MSMB, SLC6A8, ARL5B, ALDH3A1, ITGB1BP1, SLC25A25, CSRP2, TFF1, GSTP1, NDRG1, XRN1, NAA15, NAAA, ADAM15, SOX15, HUWE1, TSPAN4, GABARAP, EIF4B, ZNF710, PAK1, CCL2, SNU13, NCK2, HP1BP3, ATP2A2, DCUN1D1, DENND2C, TXN, TAPT1, DNAJB6, AP2S1, STN1, NRDC, NUPR1, EPS15, FOXJ3, NOL8, ZC3H13, TMEM106B, SMAD5, CAMSAP1, MPRIP, CD9, BCL10, ACTB, AGFG1, EIF4G2, BAZ2B, NDUFAF2, ZMYM2, VDAC2, CYP2C18, EPRS1, VEZF1, GGCT, STEAP4, NUDT8, S100A8, CCDC124, XRN2, KDM5B, MED24, FKBP14, SPG11, CAPNS1, TSPO, MIMS2, COX17, LSM2, EPB41, PAK2, CHCHD2, TARS1, NAA20, CAV2, DPYSL3, SECISBP2L, ARHGEF35, PTGER4, REST, KISS1, SH3BGRL3, IFFO2, COTL1, TNS4, PCSK1N, ATP1A1, CDH13, CCDC186, CBX6, IQGAP1, KRT4, APOBEC3A, HAUS6, EIF3M, IGFBP5, FBXL17, ZNF880, SLC38A5, CRIP1, PAIP2B, NOP16, FSCN1, ATP6V0B, RB1CC1, HNRNPC, CDKN2D, EBP, VPS28, SON, ADM, NOLC1, SLC4A1AP, FKBP4, KLF9, GALE, PRELID3B, IFITM1, SERPINB5, ELOVL1, MMAB, MTCL2, DEXI, CKAP4, TIPARP, DUSP6, TOX4, SREK1, BUD31, MAP2K2, PMS1, RAB8A, EFCAB14, UBE2T, DNM2, TTC14, REXO4, NPM1, TMPRSS11D, LMO4, CSNK1A1, RERE, ARMH4, USP15, GPX2, SSBP1, NPIPB5, PSAP, PSCA, PARD3, SCNN1A, HSPD1, TPRKB, R3HDM2, ST8SIA4, FOSL1, DNAJC5, IFRD2, CCAR1, PPP6C, PPP1CB, PSMD1, TOP1, MAP7, FARSA, MYC, IPO5, TENT5A, KRT6A, AHCY, CADM1, TSGA10, MAFK, ATP6V0A4, HSPA5, DAAM1, MX1, APOL1, SUCLG1, GDI2, AMOTL2, UBE2N, STRN3, CCDC88C, CABYR, TUSC3, PEBP1, THRAP3, DIAPH2, TUBA1B, ORC2, TCF25, NME2, GALNT3, CCSER1, LTA4H, SLC7A11, TTC3, TUBB6, ACSS2, METRNL, TCN1, TAGLN, ANKRD12, ARPP19, CLINT1, RANBP2, ME1, FDFT1, NFKBIZ, ATXN7L3B, SNRPA1, GOLGB1, S100A2, PFDN6, PRPF18, LMNA, ACBD3, JMJD1C, ATRX, MAL2, AIDA, EIF1, DHCR7, MAP3K8, CALML3, MPHOSPH6, LIF, RELCH, JUP, ATP5MC1, MUC13, SKIC3, PRPF8, TSPAN3, NHP2, NIPBL, MAP3K13, CLIP1, HSPH1, EIF1AX, MAGT1, KYNU, CSTPP1, UCHL1, YWHAZ, DYNC1I2, HLA-DQA2, FRMD4B, PFKP, NOC3L, HES4, GRIPAP1, RHOB, EIF6, RBIS, EIF2AK3, DLG1, PDSS1, ANKRD11, PEDS1, RNF44, CIB1, CLU, EEF1A1, OAZ1, CNOT2, PRDM1, ISCU, KRT19, LRRC26, RTF1, OSMR, ASAH1, SLC39A10, OPA1, CEACAM5, CEP164, TLE4, INTS6, PSMD7, ARHGEF5, HSP90AB1, TNPO3, ELOC, CCDC6, IGFBP3, MOB4, IFI27, TRIP10, NCKAP1, PHACTR4, DAD1, TMEM256, DDX24, GCSH, GADD45A, GPC1, CSTF2T, SRSF3, MTUS1, PKNOX1, ACOX3, ALDH1A3, LTB4R, MEX3D, SHOC2, AREG, ANXA2, FTL, PI3, RWDD1, PTGS2, TFPT, IDI1, TOB2, PMAIP1, MIER1, METAP2, SQLE, F3, BRWD1, SAMD9, POLD2, TRMT112, RHBDD2, H3-3B, PFDN2, SDCBP2, EIF4A3, IL1R2, CGN, ADIRF, HINT2, SBDS, SPRR2D, NNMT, SRPK1, DSG3, SAMTOR, DYNLRB1, PIK3C2B, FUS, AGR2, KCNN4, SAFB2, PPP1R15A, BPIFB1, KLF2, FXN, KLF7, CXCL2, THOC2, PPP6R2, AKT2, BNIP3L, SPRR3, CH25H, TIMP3, PNISR, BLVRB, PER1, CDYL, COG3, PERP, USP14, CAPN1, TMC4, PIGBOS1, MUCL1, MIF, ETS2, A4GALT, STX18, PLEKHB2, NDFIP2, PRDX1, OAS1, KPNB1, HBS1L, ACLY, SSB, EIF2S2, EGR1, RGCC, PLAUR, ANKRD10, CENPX, YOD1, PSME4, ECM1, TSR1, TAF1D, CDC40, PDLIM5, TM4SF1, MORF4L1, TSPAN5, RLIM, JPT1, MT2A, ARHGDIA, PTGES3, LYPD2, SPHK1, NPM3, PPP1R13L, BRD1, CDC37, TOMM40, BCL9L, KMT2A, SLC39A1, BCR, BRD4, PSMB7, BPIFA2, MYADM, MAZ, TGFBR1, EIF1AY, NEBL, OGT, PRMT1, PGAM1, RND3, FDPS, TRIM16, MYO6, ZNHIT6, STARD4, RRAGD, BNIP2, RRM2B, ADAMTS1, CCDC120, ETHE1, ATP13A3, BTG3, SERPINE1, PSMA3, SVIL, SRSF4, SPARCL1, VIM, ATF7IP2, PARM1, PDXK, CD109, PTPN1, TBCK, KCNK1, CTSL, RANBP9, TRIM29, CTDNEP1, BRD2, SBF1, RANBP10, VPS37B, SLC16A3, JUN, HK1, REPS1, PPA1, IL20RB, RPGRIP1L, PSMB1, XPO7, MCMBP, CYP4F11, NICOL1, MTMR6, GDF15, PLCG2, EFNB2, LYPLA1, HIF1A, SUCO, LXN, TUBB, VMA22, NEDD9, CCT2, ARHGAP5, KIAA1671, EHF, KATNBL1, ZFHX3, GRAMD2B, SYAP1, UBR3, CHD3, REV3L, ASS1, RPF2, FLNA, CCPG1, PDK2, CMSS1, ARHGEF4, RAB11FIP1, CYCS, UPP1, LYAR, VPS8, MAP1B, SERBP1, PPM1B, KLF6, ADRB2, SNRPF, GHITM, FYB1, COX6C, NBAS, PIGX, EIF4A1, SMARCA5, AKR1C2, SYT8, SLC27A1, NRCAM, RAD23A, TMEM165, BAG1, CYB5R1, TKT, CREB3, ITGB8, LIPH, PM20D2, CYP1B1, PKP2, ATP2B4, MT1X, USP3, TCAF1, FBL, ZNHIT1, CASC3, EP300, FOSB, OCIAD2, CAPRIN1, PDCD11, SLIRP, BMS1, FADS1, AKAP9, CLTC, CTTNBP2NL, MICOS13, SCEL, NF1, GPI, KHSRP, ZNF267, CDKN1A, STRAP, RABGAP1L, CTNND1, TSFM, ALDH3B1, CXCL17, MED13L, SQSTM1, PTBP3, ZNF608, KRT16, FNBP4, ZC3H7A, HDAC6, NFKB1, LAMC2, CAPNS2, CELSR1, SMARCC2, GBP6, CLCA4, NFIA, COQ4, PDLIM1, ANKS1A, CNOT4, ODC1, ADSS2, UBTF, LMBRD2, TAF2, PSMD4, ALDH1A1, ITPKC, EEF2, ANXA7, ANKLE2, SUB1, TACSTD2, KRT6B, GATAD1, EFHD2, DCAF13, TFDP2, TRIP12, ADH7, SSX2IP, CCL20, WDR45B, ATRAID, CSDE1, RPN2, DGKA, AP2B1, RAB1A, PSTPIP2, YWHAG, ACTN1, HBEGF, RAB7A, RHOV, SDC4, ANXA3, DHRS9, RNF213, PSMB4, BBLN, TK2, LY6D, COX7A1, DYNC1H1, UPK1B, KLF13, POMP, PSMA5, PUM1, PSMD12, CDK16, HSD17B2, TNKS2, HMGCS1, TMEM67, CLPX, GCLM, RBM4, LPIN1, RSL24D1, SHC1, PLAGL2, TFPI2, XRCC5, IRF1, HECTD4, RABGGTB, KRT13, EPHA2, CTNNA1, TNFAIP3, POLR3E, DSTN, MTPN, PRKAR1A, CISD3, ASPH, ANKRD28, SNX13, PTPRK, YWHAE, CDC25B, YRDC, SPEN, AZGP1, PSMB5, PRRC2C, SOD2, MPZL1, NUDT4, SRM, SH3PXD2A, CSNK2A1, GPRC5A, ERRFI1, KCMF1, ILF3, RAN, LSS, CD44, SET, PSMC1, NFIL3, CCDC80, OSBPL2, CLIP4, SLC3A2, CDC42BPB, CDV3, NR2F6, TICAM1, GNB1, KRT23, S100P, MLLT10, IL36G, SERP1, IMPDH2, CABIN1, MANF, EIF4EBP1, SLC6A14, NQO1, ATIC, ARHGAP42, HSF2, UBC, SOX9, FAM221A, BRWD3, BLOC1S6, CDK12, ZNF217, NCOA1, FTH1, UQCRQ, PIP, TSLIG2, PHLDA2, PSMC4, PRNP, HLA-F, CSF3, THBS1, NUMA1, SAT1, FGFBP1, CREBBP, DYNC1LI1, S100A9, SPTY2D1, BAHCC1, ACTN4, PTHLH, DSP, SDC1, DYNC1LI2, IFI6, GAS2L1, GJB2, CLCA2, PSMC3, ZNF579, ALG3, TALDO1, IDE, HAS3, PLCB4, MSN, CEP15, TMEM97, DDX3X, PFN1, DVL2, PCBP1, MGA, NR1D1, CLDN4, AHNAK, SERPINB3, MUC5AC, CITED4, RALGDS, TOMM5, CCNC, HMGCR, TFF3, NAPRT, PKM, FOSL2, ATP5PB, MSMO1, FST, NIBAN2, PHB2, IER3, DAPP1, RHEB, GNAI2, LRRC59, SLC7A5, IL18, SYNRG, CCN2, CD68, CMC2, TMED3, TXNDC17, HES2, AKR1C1, CAV1, PSMD14, MCFD2, DDX21, MBOAT2, SLC38A1, B3GNT7, TIAM1, DKK1, ENO1, NSDHL, OCLN, EIF5A, GJB3, ATAD3A, IGFBP6, PSMA1, VDAC1, MIB2, TCP11L2, MALL, ITGB4, SERINC1, RNF169, GAPDH, EREG, CBR1, SUN1, ATP6V1B1, TSPAN1, RSL1D1, ASCC3, ATOX1, MYH9, RNF19A, NUP58, ARHGEF28, TPM3, SBF2, MGST1, DDRGK1, RAC1, SCAF4, JUND, PSMD6, PGP, FAM177A1, TUBA1C, CHURC1, ST14, IFITM3, LSM4, STX4, PPTC7, DMKN, ACTG1, TAF10, KRT7, SPATS2L, S100A14, CKB, TMBIM1, RABGAP1, NOL7, SKP1, RAB32, SACK1A, LYPD3, HAX1, PAWR, TPI1, PNPLA8, GNAI1, C1orf52, CYB561, MUC1, ANKRD17, KIFAP3, KTN1, SH3GL1, SC5D, KHDC4, MBNL2, VPS4B, SWAP70, STMP1, EPPK1, ATF3, POLR2I, CKMT1A, PRDM2, PRDX4, LRRC8A, CLDN10, RANBP1, C6orf132, AQR, KRT18, HLA-A, SACM1L, ANXA1, AKR1B10, TOP1MT, ATP5F1D, PIBF1, DNTTIP2, APRT, ADAR, VCP, CYTH1, ARL16, ABCC3, CCDC171, CXCL1, ADK, AGTRAP, PRR14L, VEGFB, BEX5, DIXDC1, NOP14, CAST, HNRNPAB, RALGAPB, TAF9, INTS1, ACTR3, VMP1, H1-2, TMSB4X, P4HB, BZW2, PRSS23, RAB10, TIMM8B, SFPQ, STK17B, NISCH, TMEM141, TRA2B, IGFBP7, TBC1D15, PBRM1, HRAS, H1-0, CEBPZOS, MCL1, SEC31A, SERPINB1, KANSL1, MYCBP2, NAMPT, IER2, AUTS2, PLS3, DICER1, CLEC2B, BTG2, CALU, IBTK, SPINK5, MFF, GSN, NFE2L1, RAB2A, DDX50, CALM2, SPRR2A, HNRNPDL, CAP1, LPP, COL17A1, ISG15, SLC34A2, ST13, MVD, EIF3A, CCT6A, EEF1G, HS6ST1, DNER, RBBP6, SNX27, ACAT2, ADGRA3, AMD1, BOD1L1, FOXC1, VAPA, PPIA, MCM7, DST, SNRPE, CFAP97, STUB1, ADRM1, EPHB2, TMSB10, AKR1B1, LITAF, SLC1A5, DIAPH1, SRRM2, STATH, CTTN, RABGGTA, RBM3, SPRR1B, TAGLN2, EMP1, N4BP2L2, CCN1, TENT5B, CPEB4, MIDN, KLF5, MYOF, CNOT12, ECH1, CST3, FNBP1L, ZC3H12A, NPEPPS, AFF4, MAPK10, MSH3, NABP2, PGK1, MRI1, CLDN1, SLC25A1, TINAGL1, NARS1, VTI1A, LRP8, CIPC, PPP2R3C, PALLD, AP2A2, CWC25, TM9SF3, ZNF407, HSPA8, TGM1, SLC20A1, DYNLT3, SNRPB, B3GNT6, NSA2, COPZ2, TSPYL1, GTF2A2, KRT14, SF3A1, GOLGA2, DDX39A, MYL12A, BHLHE40, MAPKAP1, RIPK1, NFE2L2, ID1, NECTIN1, TCEA1, POLK, CFLAR, PJA2, TNRC6B, LTN1, SBNO2, CA12, MESP1, CRCP, CDH1, LRRC4, MFSD6, PGM2L1, PSME2, CEP350, INPP5A, HNRNPA1, TMEM238, CYP3A5, ERG28, DNAJC16, SCD, ITGA3, SOCS3, PIK3CA, CYRIB, TMEM45B, PROSER2, RLF, MTHFD2, BRI3, FABP5, EHD1, PIAS4, DHCR24, HES1, PTPN23, DDX1, TREM2, WBP2, TNFRSF12A, GUK1, MIPOL1, KLF4, EIF5B, EPC2, AKAP13, PLXNB2, PSMC6, IRAK1, TTC33, DNAL1, TMEM154, RTBDN, PLEKHA7, PUM2, TCP1, C19orf33, SPIRE1, TPM1, BZW1, DEFB1, RALGAPA1, SLC25A3, COXFA4L2, MIX23, DSG2, PTP4A2, EEF2K, CCNI, CXCL8, AVL9, PA2G4, GIPC1, PELI1, PHF14, CDC42EP1, SCAF11, UBE2H, DHX9, PSMA7, CES1, FAT1, PFN2, PSMD8, YBX3, TM7SF2, S100A16, BAG5, CIAO2B, ZDHHC7, TPRG1L, SLC20A2, EZR, CD24, PTPN2, IRS2, RAB2B, FNDC3A, TACC2, ARPC5L, CXCL3, PCM1, SELENOH, CCND1, TRAPPC2L, ZNF662, GATAD2A, THBD, SLC60A1, GSTA1, MEAF6, SAFB, SNRPD2, STK17A, FASN, POLR2A, DHX15, SYT11, UBE3A, ABHD2, UBXN4, BCL2L1, INO80C, KRT17, DNAJB9, CCNL1, AKR1C3, RAD18, ZNF593, MAP2K3, HLA-C, UBE2M, PADI1, PRXL2A, NDUFV2, CEPT1, ASAP2, CRB3, PDCD5, AURKAIP1, ADCYAP1, YWHAB, S100A10, SLF2, SDC2, TIMP1, DUSP5, SQOR, NELFE, MUC2, SEC63, RAP2B, SGMS2, LCA5, TPD52, MAP7D1, DNAJC2, PDCD6, BAZ2A, LDHA, KDM5A, TNFAIP2, SSR3, LAMTOR5, RIOK3, BBC3, ATF7, GALNT5, RASSF9, HNRNPA3, IRF2BP2, FSTL3, LGALS7, UFD1, ITGB1, PSMD2, SLC6A6, CSNK1E, ATF7IP, DCXR, LMO7, DMAP1, POLR2H, CAMK2N1, MUC21, PIM1, PLS1, INSIG1, IL1RN, TRAPPC12, CALM1, DSC3, TP53BP1, RP1, PRELID1, BMP7, ATOSA, TMF1, RTN4, AHCTF1, API5, MTSS1, C1D, YES1, AFDN, PSMG1, ACSL4, PSMB2, SERPINB2, IL6, IFITM2, AGO2, G0S2, B2M, STOM, KRT5, SYF2, CUL3, DCUN1D5, TRPT1, PPP2CA, ZNF706, SPCS3, RNF10, SLTM, WASL, PER3, SEC61G, ORC4, PSMB3, AKAP12, CDCP1, PITHD1, MT1G, CBR3, RBMX, FAR1, SREK1IP1, AHNAK2, SRP54, PHC3, MACC1, CHP1, LONP1, SFN, SLC37A1, EDN1, FMO2, CDC42EP5, NME7, ATAD2B, SERTAD2, CFL1, MICAL3, IARS1, MYL6, ABL2, NCOA7, CLDN7, TRIB1, SNRPD1, MYSM1, NUFIP2, CCP110, SRP72, TBCA, LSP1, MPHOSPH10, ACSL3, SLC25A5, GNA15, PRSS8, MYO1B, SERPINB13, GNB5, TTC4, DUSP23, COPS2, ATL3, CUX1, FASTKD1, PAICS, IFI44L, ENAH, PNP, IGF2BP2, MINDY3, ELOA, BASP1, PTK2, MCM3, RAP1B, HLA-DRB5, CLTB, COPB2, EBNA1BP2, TXNRD1, SLC2A1, ZBTB24, INPP4A, KRT24, PHF12, ARHGAP21, WEE1, RYBP, NPDC1, KMT2C, SDF2L1, AP2A1, FADS2, PSMC2, SCGB1A1, JMY, NSUN5, FXR2, KLHL21, PHLDA1, PITX1, MORF4L2, FAU, DYDC2

Column: 41467_2020_16239_MOESM7_ESM.xlsx-14_FigS3b-gene
Genes (1402): RNF115, MED30, RBM17, PLA2G10, PIK3IP1, ATG16L2, MAP1B, KIDINS220, PLIN5, MMP16, DCTN3, ACKR3, ACVR1, PROX1, SLC44A1, KIAA0040, SLC43A2, ZNF891, RPAIN, GDF15, PPP1R14C, JAK1, SEMA3C, TACC1, ATG4B, DYNLT5, PPP1R10, SDK1, CBR1, FKBP1B, OR51E1, SEL1L, YBEY, PKN2, GPM6B, SPACA9, MAOB, PRMT9, NICOL1, VPS51, TMEM245, LRMDA, SLC35F3, LYSMD3, WDR46, NRXN3, ADCY5, TRIO, CAPN13, KAT6A, C14orf119, SNX3, ZFAND3, FZD3, IRX5, B4GALT1, ABR, FGD4, H2AC8, APRT, IER5L, S100A13, AMOT, HNRNPH2, ARRDC3, MAPRE2, IL18, SPOP, JMY, RNF187, AQP4, AGR2, PLEKHA3, EXOSC6, SEC14L1, SOX6, LRRC23, MAT2B, COMMD6, FUT6, DERA, FAM81B, FYB2, FAT1, LEMD1, RWDD4, TCIRG1, WLS, WASHC3, CATIP, ASNSD1, CYB5A, NUP160, NT5C3A, GGH, NAA30, SDF2, CXCL17, DUOX2, KIT, GK, U2AF2, ATP6AP2, SECISBP2L, PSD3, UTP3, DYNC1LI2, DAP, TOX3, ZNF148, ROMO1, NF1, ECHDC1, CKB, XAB2, HSPD1, TMEM250, CMTR1, STARD10, CABCOCO1, DPM3, APMAP, CD2BP2, SON, KCTD16, SIAH1, SFXN4, FREM2, B3GALT2, KAZN, PCNT, TM7SF3, KITLG, RAB26, IRAK3, PPP1R3C, ISL1, USF3, PDE11A, ALDH1A1, PEPD, DDX4, FRK, TFCP2, PTPRN2, CAT, TMEM128, XIAP, FERMT2, PLEKHA4, IL13RA1, RRP36, PSMB5, ZFP90, TLE1, NUDT14, ZNG1A, SELENBP1, F5, ZKSCAN1, BCAM, THOP1, S100A9, C5orf15, CIMIP1, CISD1, MMP1, EMB, SLPI, SLC9A3, EP400, C9orf78, EYA2, VAV2, CAVIN3, NDST1, TMEM127, ZNF652, ATP13A1, NEXN, SH3BGRL, HOXB6, UACA, TRIP4, SCGB3A1, NAV3, ARMCX4, CBX7, EFR3A, NAGLU, SAMHD1, CLINT1, CD82, MAN1B1, PDCD2, ZNF22, CRACR2A, WWTR1, CCDC80, EGFR, USP40, BEST4, FILIP1, DDB1, NPDC1, GTF2I, HLA-DPB1, TMPRSS11E, CIMAP3, FAM216B, TLK2, CDC42SE2, CYP24A1, SLC26A2, P4HA1, CLCA2, CFAP144, TUSC2, USH1C, CUL5, MELTF, CENPB, MRM2, ERGIC2, USP31, TECR, KIF5B, GLRX5, UBE2H, OAT, MPC1, CCT7, FKBP2, USP28, ARHGEF11, GSTT2B, LRRC46, SDHAF3, MAVS, ADCY2, CTTNBP2, EXOSC8, PCMTD1, GANAB, JDP2, HTATSF1, MNS1, BANP, ZNF714, ACTR3B, ATP5MK, AFF3, SEMA5A, ZBTB49, FBXO32, YPEL3, MUC5B, CRIP1, APLP2, CENPF, KIF19, SEC22C, RASSF6, KIAA0319L, LTBP2, CADM2, APP, HSPA6, C21orf91, SMS, EIF4B, THAP12, ATP2C2, CCDC85C, NRCAM, SAMD4B, NFIB, KRT15, PPP3CA, CD47, CFAP126, SUCNR1, OPA1, PLEKHJ1, NOS2, PI4KA, CERK, GLRX, LARP6, BPIFA1, ABCA7, ARL4A, DNAJC30, PLD3, TUBB2B, MRLN, PHYHD1, STRN4, KLHL5, DUSP1, GALNT11, RNF169, TBC1D12, CHST8, MBD3, MOB2, HMGB3, SRSF8, PTP4A3, ARB2A, CALM1, ULK3, ATP2A2, PEX5, DGKI, VPS72, JAM3, SAA4, MYH10, C12orf75, YIF1B, PDZK1IP1, MACO1, FAM174C, SEC61B, PHF2, FNDC3A, ACAP3, SAA2, ZC3H12C, DYRK1B, TTLL10, SYNJ2, RUVBL2, COQ9, KLHL27, MDK, GPNMB, CA6, UBR3, RFX1, ACYP1, LMO4, MAN1C1, HEPACAM2, FMO3, DMBT1, MMP10, CYP4B1, NUCKS1, GPC3, ANK2, SEM1, HLA-DRB1, PLAAT3, SCML1, PTPMT1, RARRES2, RBFOX2, MED6, ARL6IP5, LZTS3, GPER1, KYNU, LPP, POLG2, BLOC1S4, LGALS3BP, RILPL2, ZFHX3, KLHL8, VGLL4, PKIB, ANXA4, EXD2, PARD6A, GSK3A, HEY1, ARL3, XRRA1, C12orf57, AZU1, YME1L1, RNASE1, POLR1H, SMAD9, GAPVD1, PCGF5, DEK, GDE1, ANKH, CLDN3, CEP89, CYLD, ZNF26, AK9, NBEA, ARVCF, WDR26, SETD7, ZNRF2, ALPL, MAGED2, VWA1, SOX2, CGGBP1, SERPINB7, CCM2, REC8, SPMIP6, ARHGEF26, CRK, LGALS7B, ADD1, OSBPL5, ABCG1, TEX264, TAB1, FRYL, SLC14A1, HMGN3, DENND4C, HEBP2, RALGPS1, CTSO, AGPAT3, ROR1, MKRN1, SERPINB4, TNIP3, RNF123, HBP1, UBD, PPP1R2, DERL2, PSMD13, MED13L, INO80D, LKAAEAR1, ELN, TMEM184B, FBXO9, TRAM1, MSANTD3, ERLIN2, FZD7, MFSD6L, IFIH1, DYNLT1, STIM2, SMIM10, ARSK, ECRG4, SPATA2L, TIMM29, EGLN1, FGFR2, IPO5, MYO10, COQ2, ANAPC13, TAB3, APOD, SNCAIP, BLMH, LCOR, NEK5, FAM3D, RAE1, RASL12, NR2F2, CARS1, BSG, PRSS12, BTG1, CCDC74B, SFXN5, PHLDA1, LFNG, FAM229B, HSF2, PRKAA2, TAF7, CD59, PHGDH, MARCHF5, STK11, CBX3, LDLRAD1, SERINC1, DOHH, METTL18, MAP1LC3B, CIAO2A, STX1A, SGPP2, GPX4, RBM15, SLC45A1, LMAN1, PLOD2, DMTN, PRDX2, CITED4, SDF4, LCN2, DPCD, KCNJ16, ATP6V1G3, UGT2A1, MTDH, PTGS2, FZD1, HLA-DRA, ALG1, HLA-DMB, NAXD, DGCR6L, ATP6V1D, KSR2, AR, STAC2, SERPINE2, GPC4, ELOB, GORASP1, MSANTD4, CCDC81, WAC, UQCRFS1, BPNT1, CCL26, GYG1, MAP3K12, FAM234A, HHAT, PPP6R1, SNRPN, ANP32E, SPEF1, LOXL4, POSTN, TXNL4A, TMEM213, GPR155, PLPPR3, U2AF1L4, SYMPK, NSF, MIGA1, ACTR8, CHST9, ERO1B, USP22, HIPK1, DNAJC3, WDR20, GPT2, PARD6G, NPPC, DDX3X, PFKP, C18orf21, ARPC1B, SERPINF1, NXF1, FYN, VMO1, PEX26, CMTM6, VEZF1, TECPR2, TMED10, SOD1, COL4A6, RTN1, POLR2B, ABT1, BCAP31, ACP2, GADD45G, H2BC5, MAN2A1, PSMG1, FBH1, TRIQK, NUMA1, FOS, UQCRC1, FHIT, RGL1, EPHX2, HLA-DMA, TNC, TMEM87A, LONP2, RAMP1, RNASEH2C, SRGAP1, MTRFR, SCPEP1, MLF1, ZNF503, ATP13A3, KLF9, CREBBP, CCL19, NRARP, KLC1, VWDE, ST3GAL6, CTSV, ATP6V0D1, CACNA2D1, MAPK8IP1, TAGLN2, VAPB, DDX39A, FRAT1, RAB29, PTPRC, CALCA, COBL, SLC44A4, ADAMTSL1, AFF1, KALRN, CSTF2T, ARNT, PIP4K2B, SPCS3, XRN2, XRCC5, NDUFA2, SELENOS, ANXA5, ADGRF5, GLYATL2, PDE6B, OXR1, ST8SIA5, CAMK2B, GRIK1, C21orf58, LRRC4C, PPIB, CD200R1, TBCB, CUL4B, STRN, PPP1R14B, MAP2K6, PTPN13, MED24, VSTM2L, FUCA1, CYBC1, SREBF1, PROM1, CTSC, ETV1, COPA, CFTR, PELO, RO60, SYTL4, HLA-DRB5, BCAP29, ATP10D, HIPK2, THSD7A, MAF1, VTA1, TRIM38, ORAI3, IGFBP2, C1orf115, CLDN1, ZDHHC21, SCG2, COX8A, SLC1A1, EFHC2, B3GAT1, DCDC2B, RGS10, COXFA4L3, SLC4A4, SNX1, TUFM, VCP, MFGE8, TRPM2, TP53INP2, WDR48, CRYM, SNRNP25, MARK1, USP45, PCDHGA6, ARL13B, IFI27L2, CAND1, MIA, FCGBP, PCP4, TP53I3, HSPA2, IGSF22, ATP6V1A, PPIC, HADHB, SELENOW, MTNAP1, ZNF587, ENOPH1, NR1H2, SURF2, S100A8, GTF2H2C, TMEM201, MIF, CHFR, TNRC6B, PRKAR2A, STOML3, PLTP, WFDC6, BEST3, CCDC74A, ELAPOR1, DMRT2, ITPRIPL2, STAG2, SEMA3F, SAXO2, PAIP1, SPTLC1, ATP7A, DOC2B, CLDN10, DISC1, GUSB, APBB2, PPP3CC, ADH1C, EFCAB10, PTCH1, ZDHHC13, RAD21, CAPSL, PGM1, TM9SF3, RARRES1, VIRMA, MICOS13, RETREG1, SNX17, NEK8, MGMT, FAM114A1, NIPBL, C6orf62, C11orf16, ZBTB38, TCEAL7, ISYNA1, PRKAR1A, UQCRC2, CD164L2, GABARAPL2, SUCO, REPS2, GABRB2, TMEM190, GOLGA7B, CXCL6, ZFP91, TRAPPC8, CNIH3, OSBPL3, TUT7, TRRAP, TEX26, CENPW, WSB2, SORBS2, DYNC2LI1, CDKN1C, TRAK2, CFAP276, GCNT2, SLC16A10, GTF2H2, MYLIP, SNRNP48, SDHA, WBP1L, LEF1, CDC23, ACSS3, MOB1B, UBE2L3, PBX3, SYNJ2BP, PMCH, KCNC4, MCF2L, FAM43A, STYXL1, KLHL24, ZNF195, SHISA8, EPC1, TMEM61, RHBDL1, RHOB, ELP6, DNALI1, CTU1, LPAR1, SMIM14, LYSMD2, CTSH, PLEKHB1, DDHD2, ECT2L, ERP29, TULP4, HLA-DQA1, PDCD2L, GTF3C1, ENOX2, FAM181B, PPM1G, FAM3C, BAMBI, GNAS, GRP, BCR, ZCCHC9, ATP6V0D2, FAM111B, RECQL, TAF1, ERICH3, RAB30, COL14A1, RFC1, TNNC2, CTSB, SCRN1, BNIP3, ATP5MG, NUP54, SHROOM3, ECHDC2, CFAP73, AKT3, IGF1, LRTOMT, LRP12, TSPAN8, KCNE4, COBLL1, UTP23, CERS4, ID2, RAB3GAP2, RSPH1, FOXN3, ERGIC3, UTY, LAMB2, NFIA, MORC2, HSPA1B, PXYLP1, TNRC6A, ANKRD39, RGS4, TIMM23B, ABCA13, CTDSPL, RIMKLA, SFT2D3, RAB40B, RRM2B, DNAL1, SLC15A2, BOD1L1, CRPPA, RET, RDH14, FOXJ3, CEMIP2, UBXN11, ZNF33A, TIPE1, COX4I1, TMEM117, SLC20A1, WASHC2A, C19orf12, AKIRIN1, MAZ, PPP1R12A, ZNF493, CALML3, NDUFB6, AKR1C1, DEGS2, CLXN, OTUD1, CHRNE, EFNB2, CARS2, ZNHIT2, ZNF827, BEND5, MDFIC, KIF1A, WSCD1, PLXDC2, IPO8, RUNX1T1, ZNF721, WWC1, MARVELD3, PRSS23, PHC3, TOPORS, CYB5R4, ALOX15, AGFG1, FAF2, BFAR, NDUFAB1, COPB2, TRIM8, FKBP1A, PLEKHA5, CST1, PTPN21, COL3A1, SPPL2A, TMEM233, WIPI1, ABCA1, MT1E, UFC1, CANX, MAMDC2, FOCAD, HACD2, CHD6, SPTBN1, BDH2, FOXP1, PLEKHS1, PTN, TSNAX, RPN2, LRRC74B, BPGM, MUC20, SLC38A11, FTO, SEC11C, FGD6, GCC2, HLA-A, NSFL1C, SGK1, PIAS1, SIX4, SASH1, ITM2C, RPRD2, AFTPH, LIMCH1, YTHDF3, PPFIA2, NDUFS1, ALDH3A2, WIPF2, GULP1, ARF5, GPN3, LAMTOR3, ZNF471, GABPB2, PIP, PKNOX1, SERF2, NUCB2, FAM171A1, TGFBR2, STMN1, CYP26C1, NRP1, TPRN, DPF2, ARGLU1, EPAS1, ARL1, PSEN2, PIN1, ENKUR, IDS, NNAT, ANKRD52, CFB, AKAP14, TPM2, FMN1, KCNG3, PTPRE, CDC14A, WNT11, CAPS, ARRDC4, ACTR10, EIF2AK4, KLK11, CFAP91, MARCKSL1, DRC12, ARL4D, ROBO1, ZNF43, CDK11B, KHDRBS2, TYW3, TRUB1, C3, TNS3, SLC12A2, NUB1, ATP9B, THBS1, AIFM1, CP, TOE1, ALCAM, SAFB2, CYP26A1, SINHCAF, FABP6, LRRC42, COX18, SEPHS2, HLA-DPA1, MLEC, TMEM223, CIMIP6, UBN1, BMPR2, CLGN, TSPYL1, PSMA4, CCDC88A, HDDC3, CD74, HP, CD58, KLHDC10, HCAR2, ZNF141, SCGB1A1, DDIT4, ITGB8, CIT, SDHD, BPIFB1, KLK10, KCNJ6, AQP3, DEFB4A, TLE4, ABCA6, ZBED5, MEGF9, VEGFA, SPOPL, PTPRN, STK11IP, CYBA, ITPRID2, CCDC25, PHGR1, GAS2L2, ZDHHC1, SDR16C5, FOXI1, IRS1, SNTN, SIK2, RABL6, ECI2, PACRG, ZMPSTE24, CGNL1, KCNMA1, ZMYND10, GPC6, TM9SF2, CHDH, PIERCE1, MSANTD2, OSBPL6, TIMP1, USP53, FBXW9, GSKIP, REPIN1, SYT13, PTGR3, NOL11, FAHD1, LARP7, DST, AKR1B1, FOXD1, TAGLN3, FAIM2, TMEM181, ANOS1, TMX3, WNK3, PDE5A, NEDD1, INO80, TST, TRPT1, HSPH1, DLL1, SETD3, RGS2, H1-2, PCDH7, IPMK, TAGAP, TCF4, LEPROT, H2AJ, POLR2I, PLIN2, KIF9, DNAJB14, TUSC3, MYZAP, HMG20A, FKBP8, ESRRG, PCDHB12, MRFAP1L1, CLN5, TFPI, CHI3L2, ASF1A, CDH22, AGL, FMO2, B4GALT6, PCYOX1, ARLN, MIMS2, ZNHIT3, MTFR1L, MEX3D, SSB, NCK2, FZD5, INPP5F, CADPS2, ARL4C, KIF5A, CHST3, RBP1, IRX3, CD164, TTC39B, AMFR, SNTB2, MMP7, ISCA1, GSTM3, SLC35A5, DYNLT3, SDK2, PRKX, ADGRV1, SLC27A2, MPV17L, SERPINI2, TTC9, TMEM170B, ERCC1, NOP10, OSBPL9, PURA, POGK, EYA3, ALKAL2, DPP4, IFT25, EIF5, GSTA2, DCTPP1, INSR, CHAMP1, FBL, PLAA, ATP5PO, CST3, COQ7, GNA11, TMEM260, GNG4, SRARP, ZDHHC2, CCPG1, AK8, SCNN1G, MIS18BP1, MB, TPGS1, UPB1, PRRC2B, KRR1, DAPL1, PPFIBP1, AGR3, CLBA1, RCN2, ZER1, COG2, NAPG, IRAK1, ZNF44, B9D1, CHML, ITGB1, TPPP3, NTS, CD55, CALM2, CD81, REXO4, FARSB, SCNN1B, SH3BGRL2, NIBAN1, MAGI1, ZZEF1, MFSD12, EPCAM, F8A1, GON7, ADA2, ARHGAP18, CMYA5, HOXB3, PTK7, ZNF664, KPNA1, ACTR1B, GATAD2A, CSTA, ABHD2, BLTP1, BNC2, DCAF10, PPHLN1, KCNH2, TNFSF10, NRXN1, CHST11, C22orf15, CENPS, ANKRD42, ATP6V1G1, AKAP7, CAMK2N1, BOK, DNPH1, C5orf24, CCNY, ZC3H15, CCDC69, SOX4, WWOX, PBXIP1, SELENOP, NGFR, RAB13, CES1, CBR4, DTNBP1, PLXNA2, ANO9, SETBP1, SNAP25, C11orf97, PLPPR1, NAV2, HERC1, COL16A1, SLC26A4, HLA-B, GDF11, CDK11A, CLDN25, KRAS, MYLK, ENOSF1, ATP2A3, SRSF9, TFF3, IGFBP7, ZNF254, ASXL1, IGFBP5, GPAT4, IFNAR1, NONO, EMC10, PHC2, BRMS1, MAP1LC3A, NDUFB1, SPARCL1, MADD, CFAP95, LRRC17, WDR38, ERH, ITPKB, OTUD7A, PTGER3, AGO3, PXDN, MXRA7, NDUFS2, SMCO4, MAN1A1, LY6D, NAA35, TEKT4, TP53BP2, SAA1, SAP130, HSPA1A, FAM204A, PSMA1, CCND3, RNASET2, ITPR2, PLCG2, PLPP3, FBXO33, GCH1, MCPH1, DDX41, PCSK1N, GSN, GGCX, CYB5R3, GTF2H5, NUDT16L1, SSR1, HSBP1, STK39, MUC16, DCPS, BCL2, TMEM47, NSMCE3, SLC5A8, HERPUD1, ATP8A1, METTL3, PIGR, ALDH7A1, VKORC1L1, CBX6, PNPLA8, MXD4, RASD1, LGALS1, EVL, WDR54, CCNB1IP1, PSMB3, MTOR, COL4A5, CUL1, ITGAV, GPSM3, PCCB, TIMP2
